Gene lists read by software from the paper's tables and supplementary files (Rummagene). Names were converted to human gene symbols, whatever the organism studied; row order is not kept.

Genes (115): GRID2 MGAT4C RBMS3 ZNF75A S100Z CDH4 NAALADL2 SEMA3D JMJD1C TLR6 CTNNA3 AUTS2 SOD3 NRG3 GLG1 PANX1 TPTE2 MACROD2 TNFAIP8 HEATR5A GALNTL6 SLC45A4 BCAS3 USH2A LRRC7 APOA4 ANKRD27 PIEZO2 GPC5 PPP2R5C AKAP13 USP2 SLC12A7 NLRP12 KLHL25 MAST2 CSMD1 BTRC COBLL1 ATP8A2 SLC3A2 RETSAT MAPK6 CERS3 LARGE1 GNAQ DMD DENND4C CTNND2 STK32B EXOC1 KCNIP4 ASRGL1 HPSE2 RAB3C THSD4 TMEM185A TENM1 PRKG1 PLCB1 C16orf96 OPRM1 LRFN5 SNX16 NRXN3 TMEM232 COL14A1 WWOX CNTNAP2 BPI PRKN GPC6 SDK1 BHLHE23 RAPGEF1 REPS2 TNFRSF13B CACHD1 HECTD2 ST6GAL2 UBE2K PLAAT3 SCAND3 CCDC102B AKAIN1 SLC22A2 MMEL1 TXNDC2 GAS2 C16orf82 GPD2 RBFOX1 SCD5 CCDC190 TAFA5 AGMO LINGO2 HSPA4 ADAMTS17 NALF1 PPP1R3B ADPRHL1 ERC2 GAB1 ARFGEF1 HIPK3 COL28A1 CYP2B6 PTPRD ASCC3 PUDP TNS1 PNPLA7 ZNF320 PACRG
Column: ncomms8949-s2.xlsx-Rare_Microarray_Calls-genes
Caption: Supplementary Dataset 1Rare microarray calls. This dataset contains the 412 rare CNV calls detected following the filtering procedure detailed in the manuscript

Genes (72): CCDC102B ASRGL1 PANX1 GLG1 PNPLA7 USP2 APOA4 TNS1 BPI SOD3 TNFRSF13B NLRP12 PLAAT3 MAST2 MMEL1 EXOC1 HIPK3 AGMO SCAND3 JMJD1C TLR6 DHX57 TMEM185A RAPGEF1 PRKN FUT6 ADPRHL1 SLC22A2 OPRM1 RAB3C TENM1 TAFA5 AKAIN1 PACRG CYP2B6 SLC3A2 NFE2L3 HEATR5A HSPA1A ADAMTS17 SDK1 RETSAT COL28A1 PUDP C16orf82 ARFGEF1 HSPA4 BHLHE23 TMEM232 CERS3 GAS2 TXNDC2 ASCC3 REPS2 SLC12A7 COL14A1 SEMA3D TPTE2 C16orf96 ST6GAL2 BTRC ZNF320 SLC45A4 ANKRD27 GAB1 ZNF75A TNFAIP8 PPP2R5C UBE2K DMD KLHL25 GPD2
Column: ncomms8949-s2.xlsx-Rare_Microarray_Calls-cds
Caption: Supplementary Dataset 1Rare microarray calls. This dataset contains the 412 rare CNV calls detected following the filtering procedure detailed in the manuscript

Paper: PMC4532872
